Paper: PMC11087038
Gene lists read by software from the paper's tables and supplementary files (Rummagene). Names were converted to human gene symbols, whatever the organism studied; row order is not kept.

Column: ijo-64-06-05648.nxml-Table_I-Target
Genes (8): CXCR4, TLR9, TLR4, CD40, CSF1R, CD47, CSF1, LILRB2
